Paper: PMC10984622 (part 6 of 6)
Gene lists read by software from the paper's tables and supplementary files (Rummagene). Names were converted to human gene symbols, whatever the organism studied; row order is not kept.

Column: pwad038_suppl_supplementary_table_s4.xlsx-P3_Trametinib-Vitro_DN
Genes (2088): A1CF, ABCA1, ABCA7, ABCB1, ABCC2, ABCG1, ABHD13, ABHD4, ABL1, ABTB1, ACACB, ACAD10, ACBD4, ACOX3, ACP2, ACSF2, ACSF3, ACSS1, ACTL10, ACVR1, ACVR1B, ACVR1C, ADAM10, ADAM8, ADAMTS13, ADAMTS9, ADAMTSL2, ADAR, ADCY4, ADCY6, ADD1, ADD3, ADGRG1, ADGRG7, ADH1C, ADH6, ADNP, ADRA2A, ADRB1, AFAP1, AFDN, AFF4, AGAP1, AGBL2, AGMO, AGO4, AGPAT1, AGPAT3, AGRN, AGTPBP1, AHDC1, AHNAK, AJUBA, AKAP13, AKAP3, AKR1C1, AKR1C3, AKR1C4, ALCAM, ALDH18A1, ALDH1A1, ALDH1B1, ALDH3A2, ALDH6A1, ALG12, ALOX15, ALPK1, ALS2CL, AMACR, AMER1, AMMECR1L, AMN, AMOT, AMOTL2, AMPD3, ANGEL1, ANKIB1, ANKRD13A, ANKRD27, ANKRD50, ANKRD52, ANKS1A, ANKS4B, ANO8, ANO9, ANTXR1, ANXA11, ANXA13, AOC1, AP2A1, AP2A2, AP2B1, AP5B1, APBB2, APH1A, APH1B, APOE, APOH, APOL1, APOL2, APPBP2, APPL2, ARAF, ARAP1, ARFGEF3, ARHGAP23, ARHGAP35, ARHGAP5, ARHGAP6, ARHGEF10L, ARHGEF12, ARHGEF17, ARHGEF19, ARHGEF28, ARHGEF35, ARHGEF37, ARHGEF40, ARHGEF5, ARHGEF9, ARID1B, ARID3A, ARID5B, ARL2BP, ARL4C, ARMC2, ARMCX1, ARMCX2, ARMCX3, ARMH1, ARNT, ARNT2, ARPIN, ARRB2, ARRDC4, ARSA, ARSD, ARSJ, ARSL, ASB7, ASB8, ASXL1, ATF6B, ATG2B, ATG9A, ATL1, ATOSA, ATOSB, ATP10B, ATP10D, ATP2B4, ATP2C1, ATP6AP1, ATP6V0A1, ATP6V0D1, ATP6V1C2, ATP7A, ATP7B, ATP8A1, ATP8B1, ATP9B, ATXN1, ATXN1L, ATXN7L1, ATXN7L3, ATXN7L3B, AXIN2, B3GNT8, B3GNT9, B4GALNT4, B4GALT1, BACH1, BAHD1, BAIAP2, BATF2, BBS9, BCAM, BCAS1, BCAS3, BCL2L11, BCL2L14, BCL2L15, BCL6, BCL9, BCL9L, BCO1, BCOR, BECN1, BEND7, BEST3, BICC1, BIRC2, BLNK, BLTP1, BMF, BMP2, BMPR2, BNIP3L, BNIP5, BORCS6, BRD1, BRD3, BRD3OS, BRPF3, BSDC1, BST2, BTBD9, BTG2, BTN3A1, BTN3A2, BTN3A3, BTRC, C17orf113, C1GALT1, C1R, C1orf105, C1orf115, C1orf198, C1orf226, C2, C2CD5, C2orf42, C2orf72, C4BPB, C6orf132, C6orf15, C6orf89, CA12, CA13, CA3, CAB39L, CABLES1, CABLES2, CACFD1, CACHD1, CACNA1D, CACNB3, CACNG4, CADM1, CADPS2, CALCOCO1, CALM3, CAMSAP3, CAPN1, CAPN5, CAPN6, CAPN9, CARD6, CARD8, CARMIL1, CASK, CASP10, CASP7, CASP9, CASTOR2, CAVIN1, CBFA2T2, CBLB, CBX2, CC2D1B, CC2D2A, CCDC102A, CCDC120, CCDC121, CCDC158, CCDC159, CCDC170, CCDC198, CCDC60, CCDC88B, CCDC97, CCL24, CCN1, CCN2, CCNG2, CCNY, CCSER2, CD164, CD24, CD27, CD276, CD44, CD47, CD7, CD82, CD99, CDC14A, CDC14B, CDC42EP4, CDC42SE2, CDH1, CDH3, CDK5R2, CDKL2, CDKL5, CDKN1B, CDKN1C, CDX2, CDYL2, CECR2, CEL, CELF2, CELSR1, CELSR3, CEMIP2, CEP126, CEP68, CEP89, CERK, CERS4, CERS6, CES1, CFAP263, CFAP410, CFAP70, CFI, CFLAR, CFTR, CGGBP1, CGN, CHD3, CHD6, CHIC1, CHURC1, CIMAP3, CIPC, CITED2, CLCN7, CLDN1, CLDN16, CLDN4, CLDN9, CLEC16A, CLIC5, CLIP2, CLSTN2, CLSTN3, CLTCL1, CNDP2, CNKSR1, CNNM2, CNNM4, COBLL1, COL1A1, COL27A1, COL5A2, COQ8B, CORO1B, COTL1, COXFA4L3, CPA2, CPD, CPLANE1, CRACDL, CRB2, CREB1, CREBBP, CREBRF, CRY2, CRYBG1, CRYBG2, CRYZ, CSNK1D, CST1, CTAGE4, CTDP1, CTDSP2, CTDSPL, CTF1, CTIF, CTNND1, CTNS, CTSO, CTSS, CTTNBP2, CTTNBP2NL, CUEDC1, CUL7, CUX1, CX3CL1, CXADR, CXCL1, CXCL12, CXCL16, CXCL3, CXCL6, CXXC5, CYB561D1, CYB5R1, CYBC1, CYBRD1, CYLD, CYP1A1, CYP1A2, CYP21A2, CYP2J2, CYP2S1, CYP2W1, CYP3A5, CYP4X1, CYTH3, CYTIP, DAAM1, DAB2IP, DACH1, DACT1, DAGLA, DALRD3, DAPK1, DAPK3, DAPP1, DBNDD1, DBP, DCAF7, DCBLD1, DCPH1, DCT, DCTN5, DDAH2, DDC, DDO, DDR1, DDX60, DDX60L, DEFA5, DENND11, DENND1C, DENND2B, DENND2D, DENND3, DENND4C, DENND6B, DEPP1, DEPTOR, DGCR2, DGKZ, DGLUCY, DHX40, DIDO1, DIP2B, DIP2C, DKK3, DLG1, DLL1, DLL4, DMAP1, DMD, DMXL1, DNAAF1, DNAAF3, DNAH1, DNAH5, DNAI4, DNAI7, DNAJB2, DNAJB9, DNAJC14, DNAJC4, DNAJC5, DNAL4, DNMBP, DNMT3A, DOC2A, DOCK1, DOCK11, DOCK8, DOK4, DPEP1, DRAM1, DRAXIN, DSC2, DSG2, DSP, DTWD2, DTX1, DTX2, DTX3, DTX3L, DTX4, DUSP16, DUSP18, DUSP22, DUSP3, DUSP8, DYNC1H1, DYNC2H1, DYNLL2, DYRK1B, DYRK2, DZANK1, EBF4, EDC3, EDN1, EDN3, EEF2, EFCAB14, EFHC1, EFNA4, EGLN1, EHHADH, EIF2AK3, EIF4EBP2, ELAPOR1, ELAPOR2, ELF1, ELF3, ELK3, ELMO2, ELMOD2, ELOVL7, EML1, ENC1, ENGASE, ENPEP, ENPP5, ENTPD5, EPB41L1, EPB41L5, EPC2, EPDR1, EPG5, EPHA10, EPHB2, EPHB4, EPHX2, EPN1, EPS8, EPS8L1, EPS8L2, EPSTI1, ERAP1, ERAP2, ERBB2, ERBB3, ERC1, ERCC6, ERICH5, ERN1, ERV3-1, ESRP2, ETNK1, ETNK2, ETS2, EVI5L, EXD2, EXOC1, EXOC3L1, EXOC3L4, EXOC4, EXOC6B, EXOC7, EXOC8, EXT1, EXTL3, F11R, F13A1, FAABTP, FAAH, FAM110C, FAM117A, FAM120B, FAM13A, FAM13B, FAM13C, FAM168A, FAM171A1, FAM174B, FAM220A, FAM222A, FAM227B, FAM3B, FAM47E, FAM53B, FAM76A, FANCF, FARP1, FARP2, FAXDC2, FBRS, FBXL17, FBXL19, FBXL2, FBXO3, FBXO32, FBXO34, FBXW8, FCGBP, FCGRT, FES, FGD3, FGD4, FGF20, FGFR2, FGFR3, FGFRL1, FGGY, FHDC1, FHIP1A, FILIP1L, FKBP9, FLCN, FLG, FLII, FLRT3, FMN1, FMO4, FMO5, FMOD, FNBP1, FNBP1L, FOCAD, FOLR1, FOSL2, FOXA1, FOXA3, FOXC1, FOXJ1, FOXJ2, FOXN3, FOXO3, FOXO3B, FOXO4, FOXO6, FOXQ1, FRAS1, FRAT1, FREM1, FRMD1, FRMD4A, FRMPD1, FRYL, FSTL1, FSTL3, FUT2, FUT3, FUT6, FXYD2, FYCO1, FZD1, FZD2, FZD7, GAA, GAB1, GAB2, GABARAPL1, GABRA3, GABRB2, GAL3ST1, GAL3ST2, GAL3ST4, GALC, GALM, GALNS, GALNT2, GALNT6, GARRE1, GAS2, GASK1B, GATA6, GBA1, GBF1, GBP1, GBP2, GBP3, GCC1, GCNT1, GDE1, GDF11, GDPD5, GGT6, GGT7, GHDC, GID8, GIMAP2, GIPC2, GIT2, GJA5, GLB1, GLDC, GLIS2, GLIS3, GLMP, GLUL, GLYCTK, GMPR2, GNPAT, GNPTAB, GNS, GOLGA7B, GOLGA8N, GOLGA8Q, GOLGA8R, GOLGB1, GOLPH3L, GORASP1, GPBP1L1, GPC1, GPR153, GPR160, GPR161, GPR179, GPR37L1, GPR39, GPRIN2, GPRIN3, GPSM1, GPX8, GRAMD1A, GRAMD1C, GRAMD2A, GRAMD2B, GRB7, GRHL1, GRHL2, GRHL3, GRIK4, GRN, GSDMB, GSDMD, GSE1, GSN, GSTA1, GTF2IRD2, GTF2IRD2B, GYG2, GYS1, GZMB, H2AC6, H3C6, HABP4, HARBI1, HBP1, HCFC1R1, HCFC2, HDAC5, HDAC6, HDAC7, HECA, HECTD3, HECTD4, HELZ2, HEPH, HERC1, HERC2, HERC6, HERPUD2, HEYL, HGSNAT, HHAT, HID1, HINFP, HIVEP1, HLA-C, HLA-DMA, HLA-E, HNF1B, HNF4A, HNF4G, HOMEZ, HOOK1, HPS1, HRNR, HS2ST1, HS3ST1, HS6ST1, HSD17B1, HSPB8, HSPG2, IFFO2, IFI16, IFI6, IFITM5, IFT140, IFT172, IFT57, IFT70A, IFT80, IGF2R, IGFBPL1, IGSF3, IGSF9, IHH, IKBKE, IL11RA, IL13RA1, IL17RA, IL17RE, IL1RN, IL22RA1, IL34, ILDR1, INAVA, INCA1, ING4, INPP4B, INPP5K, INPPL1, INTS3, IP6K1, IQCE, IQSEC1, IQSEC2, IRAK1BP1, IRF1, IRF2BP2, IRF6, IRS1, IRX5, ISM1, ISM2, IST1, ISX, ITFG1, ITGA9, ITPKC, ITPR2, ITSN1, IYD, JADE2, JAG2, JMY, JOSD1, JUP, KANK1, KANSL1L, KAT14, KATNIP, KBTBD7, KCNC3, KCNE3, KCNH3, KCNJ2, KCNK15, KCTD11, KCTD17, KCTD7, KDM3A, KDM3B, KDM4A, KDM4B, KDM5B, KDM5C, KDM6A, KHNYN, KIAA0319L, KIAA0513, KIAA1217, KIDINS220, KIF12, KIF13A, KIF1C, KIF26B, KIF3B, KIFC2, KIFC3, KLC4, KLF12, KLF7, KLHDC2, KLHDC7A, KLHDC9, KLHL25, KLHL26, KLHL27, KLHL36, KLHL5, KLHL9, KLK15, KMT5B, KRAS, KREMEN1, KRT15, KRT17, KRT5, KSR1, L1CAM, LACTB, LAMA2, LAMA5, LAMB1, LAMB2, LAMB3, LAMC1, LAMP1, LAMP2, LARGE1, LARGE2, LATS1, LCA5, LCN12, LDAF1, LDB1, LDLRAD1, LDLRAP1, LEFTY1, LEFTY2, LEPROT, LGALS9, LGALS9B, LGALS9C, LGR4, LGR5, LGSN, LIMCH1, LIMD1, LIN7A, LITAF, LIX1, LLGL2, LMAN2L, LMBR1L, LMBRD2, LMNTD2, LMTK3, LMX1B, LNX1, LNX2, LPCAT2, LPIN3, LRATD1, LRBA, LRCH4, LRFN3, LRIG1, LRP1, LRP10, LRP11, LRP4, LRP6, LRRC2, LRRC27, LRRC3, LRRC4, LRRK1, LRRN1, LRRN4, LRSAM1, LTBP1, LY75, LZTS3, MAB21L4, MACROD2, MACROH2A2, MAF, MAGED2, MAGI1, MAGT1, MAML3, MAN2A1, MAN2B1, MAN2B2, MANBA, MANSC1, MAP1A, MAP1LC3A, MAP2K6, MAP3K20, MAP3K21, MAP4, MAP4K3, MAP6, MAPK14, MAPK8IP1, MARCHF2, MARCHF3, MARCHF8, MARK4, MAST4, MAU2, MBD1, MBD5, MBD6, MBOAT2, MBTD1, MBTPS1, MCF2L, ME3, MEAK7, MECOM, MED13L, MED20, MED22, MEF2D, MEGF6, MEGF8, MERTK, MGAM2, MGAT1, MGAT2, MGAT4A, MICALL1, MID1, MIEF2, MIMS2, MINDY1, MISP, MKRN1, MLEC, MLLT3, MLPH, MLXIP, MME, MMP11, MMP14, MMP15, MMP17, MMP24, MMP7, MMUT, MOB3C, MOV10, MPZL1, MR1, MRTFB, MSL2, MSRB1, MSRB3, MTHFR, MTMR4, MTSS1, MTURN, MUC1, MUC12, MUC13, MUC20, MUC3A, MUC4, MVP, MX1, MX2, MXD4, MYCL, MYD88, MYH14, MYH7B, MYH9, MYL9, MYLIP, MYLK, MYO15B, MYO1C, MYO5B, MYO5C, MYO7A, MYO7B, MYOM3, MYORG, MYRF, MYRIP, NAA60, NAALADL2, NAGK, NALF1, NAPA, NARF, NAT2, NATD1, NBDY, NBEAL1, NBEAL2, NBL1, NBPF11, NBPF14, NBR1, NCALD, NCK2, NCKAP5, NCMAP, NCOA1, NCOA2, NCOA6, NCSTN, NDP, NDRG1, NDRG2, NDST1, NEBL, NECTIN1, NECTIN3, NECTIN4, NEDD4L, NEDD9, NEK11, NEO1, NET1, NEU1, NEU4, NEURL1B, NEURL3, NFATC4, NFE2, NFIX, NFKBIZ, NHSL3, NIBAN2, NIPAL3, NISCH, NKIRAS2, NLK, NLRX1, NMNAT3, NOA1, NOL4L, NOTCH1, NOTCH2, NOTCH2NLA, NOTCH3, NPC2, NPDC1, NPNT, NPTXR, NPY4R2, NR3C2, NR5A2, NRAS, NRBP2, NRCAM, NREP, NRIP1, NRXN3, NSD3, NTN4, NTRK2, NUAK2, NUCB1, NUDT16, NUMB, NUMBL, NUTM2A, NUTM2B, NUTM2D, NUTM2E, NXF1, NYNRIN, OBP2B, OBSL1, OCLN, ODAM, OGA, OLFM2, OLFML3, OPHN1, OPTN, OR2A4, OR2A7, OR2I1, OS9, OSBPL7, OTUD1, PADI2, PAFAH1B1, PAG1, PAH, PAK1, PALM3, PAM, PARD3B, PARM1, PARP10, PARP12, PARP14, PARP9, PARS2, PARVG, PATJ, PATZ1, PAX8, PBX1, PBXIP1, PCDH19, PCDHB13, PCDHGB1, PCDHGB2, PCMTD1, PCNX1, PCP4, PCSK1N, PCSK4, PCSK5, PCYOX1, PCYT1B, PDCD4, PDE3A, PDGFA, PDK2, PDK4, PDLIM1, PDPK1, PDPR, PDXDC1, PDXK, PDZD8, PDZK1, PDZK1IP1, PDZRN3, PELI1, PEPD, PER2, PERP, PEX5, PEX6, PFKL, PGAP2, PGAP3, PGBD5, PGCKA1, PGGHG, PGM2L1, PGS1, PHAF1, PHC1, PHF12, PHF21A, PHKA2, PHKB, PHLDA3, PHLDB1, PHLPP1, PHYHIPL, PI4KB, PID1, PIGG, PIGN, PIGZ, PIK3C3, PIK3IP1, PIK3R1, PIK3R3, PIP5K1B, PITPNC1, PITPNM1, PIWIL2, PJA1, PJA2, PKDCC, PKHD1, PKP2, PLA2G15, PLA2G4F, PLA2G6, PLA2R1, PLAG1, PLAGL1, PLAGL2, PLB1, PLCB1, PLCB3, PLCD1, PLCH1, PLCXD2, PLD2, PLEKHA5, PLEKHF2, PLEKHG1, PLEKHG3, PLEKHG4, PLEKHG5, PLEKHG6, PLEKHG7, PLEKHH3, PLEKHM1, PLEKHS1, PLPP1, PLPP3, PLPP6, PLS3, PLSCR4, PLXNA1, PLXNA2, PLXNA4, PLXNB2, PLXNB3, PMFBP1, PML, PNMA1, PNPLA2, PNPLA8, PODXL, POF1B, POFUT1, POLL, POU6F2, PPARA, PPFIBP2, PPIP5K2, PPL, PPM1H, PPOX, PPP1R13L, PPP1R14D, PPP1R21, PPP1R3B, PPP2R3A, PPP2R5B, PRCP, PRDM11, PRDX5, PRELP, PRKAB2, PRKACB, PRKCG, PRKCZ, PRLR, PRMT2, PRODH, PROM1, PROM2, PRR15, PRR15L, PRR36, PRRG2, PRSS16, PRSS23, PRSS8, PRUNE2, PSAP, PSD4, PSEN1, PSKH1, PSMB10, PSMB8, PSMB9, PSTPIP2, PTBP3, PTEN, PTGR3, PTK2B, PTK7, PTPN13, PTPN14, PTPN21, PTPN6, PTPRF, PTPRH, PTPRK, PTPRO, PTPRT, PUM1, PXMP4, PXN, QPRT, QRICH2, QSOX1, RAB11B, RAB11FIP1, RAB11FIP3, RAB11FIP4, RAB11FIP5, RAB15, RAB27B, RAB31, RAB33B, RAB36, RAB3D, RAB40C, RAB5B, RABGAP1, RABL2A, RAI1, RAI2, RALGAPA2, RALGPS1, RAMP1, RANBP10, RAP1GAP2, RAP2B, RAPGEF2, RARG, RARRES1, RASAL1, RASAL2, RASGEF1B, RASGRP3, RASL10B, RASL11A, RASL11B, RASSF10, RASSF4, RASSF5, RASSF7, RBFOX2, RBM15B, RBM47, RBM5, RBMS1, RBMS2, RCAN1, RCAN3, RCBTB2, RCN3, RECQL5, REEP6, RELA, REPIN1, REPS2, RET, RETNLB, RETREG1, RETREG2, REV3L, RFLNA, RGCC, RGL2, RGMA, RGMB, RGP1, RHBDL2, RHOBTB1, RHOBTB2, RHPN2, RIMBP2, RIMKLA, RIMS3, RIN2, RIOK3, RIPK1, RIPK4, RIT1, RNASEL, RNF11, RNF167, RNF170, RNF186, RNF20, RNF213, RNF31, RNF38, RNF41, RNMT, ROBO3, RPGRIP1L, RPS6KA6, RPS6KC1, RRAGB, RRBP1, RTL10, RTL6, RUSF1, RXRA, RXRB, RYBP, SACK1B, SACK1E, SACK1G, SAMD12, SAMD4A, SAMD9, SAMD9L, SAMTOR, SAP30L, SATB1, SAXO5, SBF2, SCAMP2, SCAP, SCARA3, SCARB2, SCD5, SCN8A, SCNN1A, SCRN1, SDC1, SDCBP2, SDR42E1, SDSL, SEC14L5, SEC24C, SECISBP2L, SECTM1, SEL1L, SEL1L3, SELENBP1, SELENOM, SEMA3C, SEMA3F, SEMA4G, SEMA5A, SEMA6A, SEMA6C, SENP7, SEPHS2, SERINC5, SESN1, SETD2, SETDB1, SETDB2, SEZ6L2, SFRP5, SGMS1, SGPP2, SGSM2, SH3BGRL, SH3BGRL2, SH3BP5, SH3BP5L, SH3D19, SH3GLB1, SH3RF2, SHANK2, SHISA5, SHISA6, SHROOM2, SHROOM3, SHROOM4, SHTN1, SIAE, SIK1, SIK3, SIRAL2, SIX5, SLC11A2, SLC12A7, SLC12A9, SLC15A2, SLC15A3, SLC16A10, SLC16A11, SLC16A2, SLC17A4, SLC18A1, SLC19A3, SLC1A1, SLC22A23, SLC22A5, SLC24A1, SLC25A23, SLC25A29, SLC25A34, SLC26A11, SLC29A1, SLC29A3, SLC2A12, SLC2A14, SLC2A3, SLC2A8, SLC30A4, SLC35A4, SLC35B3, SLC35E2B, SLC37A1, SLC38A11, SLC38A7, SLC39A11, SLC39A2, SLC39A5, SLC40A1, SLC44A2, SLC44A3, SLC44A4, SLC45A4, SLC46A3, SLC4A2, SLC4A8, SLC5A1, SLC5A4, SLC5A9, SLC67A2, SLC6A4, SLC7A6, SLC7A7, SLC7A8, SLC8B1, SLC9D1, SLCO3A1, SLFN5, SMAD3, SMARCAL1, SMARCE1, SMCR8, SMIM14, SMO, SMOC2, SMPD1, SMPD3, SMPDL3B, SMTN, SMTNL2, SNAI3, SNAP91, SNTA1, SNX19, SNX30, SNX33, SOD3, SORBS1, SORBS2, SORCS2, SORL1, SORT1, SOS1, SOS2, SOSTDC1, SOWAHB, SOX14, SOX6, SP100, SP110, SP140L, SP3, SP9, SPAG1, SPAG8, SPATA31H1, SPATA6L, SPEF2, SPG11, SPHK2, SPINK1, SPINT1, SPINT2, SPIRE2, SPMIP1, SPMIP10, SPON2, SPPL3, SPRING1, SPTAN1, SPTBN5, SPTLC3, SRC, SRD5A3, SRGAP1, SRGAP3, SRPK3, SSBP3, SSTR1, SSX2IP, ST14, ST6GAL1, STAM2, STARD3, STARD9, STAT2, STAT3, STAT5A, STAT5B, STAT6, STEAP2, STIM1, STK31, STK36, STK38, STK38L, STRIP1, STS, STX19, STX3, STX7, SUCO, SUFU, SUMF1, SUN2, SUPT5H, SUSD4, SUSD6, SVIL, SWT1, SYBU, SYDE2, SYK, SYNE1, SYNE2, SYNJ2BP, SYNPO, SYNPR, SYNRG, SYT1, SYT17, SYTL3, TAB2, TAB3, TACC2, TADA2B, TAGLN, TAOK1, TAPBPL, TBC1D1, TBC1D16, TBC1D2, TBC1D22A, TBC1D23, TBC1D25, TBC1D3D, TBC1D3E, TBC1D3G, TBC1D4, TBC1D9, TBC1D9B, TBCEL, TBCK, TBL1X, TCF20, TCF4, TCP11L2, TCTA, TCTN2, TCTN3, TDRD7, TEAD2, TECPR1, TECPR2, TEF, TES, TESK2, TET2, TEX2, TFCP2L1, TFDP2, TFF3, TGFB3, TGFBR1, TGFBR3, TGOLN2, THAP8, THRA, THRB, TIA1, TICAM1, TIGD2, TJP3, TLE1, TLE2, TLR3, TM2D2, TM9SF2, TMC4, TMCC1, TMCO4, TMEM106B, TMEM125, TMEM127, TMEM131L, TMEM139, TMEM150A, TMEM164, TMEM171, TMEM176B, TMEM184A, TMEM184B, TMEM185B, TMEM229B, TMEM260, TMEM45A, TMEM51, TMEM63A, TMEM79, TMEM86A, TMEM8B, TMEM94, TMEM98, TMPRSS13, TMPRSS2, TMPRSS3, TMUB2, TNF, TNFAIP1, TNFAIP2, TNFAIP3, TNFRSF19, TNFRSF25, TNFSF10, TNFSF15, TNIP1, TNNC1, TNNI1, TNNT3, TNS3, TOB2, TOGARAM1, TOM1, TOM1L2, TOR1B, TOX3, TP53BP1, TP53BP2, TP53I11, TP53I3, TP53INP1, TP53INP2, TPBG, TPCN1, TPP1, TPRA1, TPRN, TPST2, TRADD, TRAF3IP2, TRAF6, TRAFD1, TRAK1, TRAK2, TRANK1, TRAPPC10, TRIM21, TRIM22, TRIM29, TRIM32, TRIM38, TRIM4, TRIM6, TRIM67, TRIM68, TRIM8, TRIO, TRIP6, TRMT9B, TRPC4AP, TRPM3, TRPM4, TRPM5, TRPV3, TSC1, TSC2, TSGA10, TSHZ1, TSPAN12, TSPAN14, TSPAN17, TSPAN2, TSPAN33, TSPAN6, TSPAN8, TSPAN9, TSPEAR, TSPYL4, TSTD2, TTC17, TTC21A, TTC39A, TTC7A, TTLL4, TTLL7, TTPAL, TTYH3, TUFT1, TUG1, TUT7, TWSG1, TXNL4B, TYRO3, UBA7, UBE2H, UBE2L6, UBE4A, UBFD1, UBL3, UBN1, UBTD2, UCP2, UGDH, UGT2A3, ULK1, UNC119B, UNC13B, UNC13D, UNC45A, UPK2, UPK3B, USH1C, USP11, USP12, USP19, USP20, USP22, USP3, USP30, USP34, USP38, USP47, USP54, USP9X, UTRN, VAV3, VEPH1, VEZF1, VGLL1, VGLL4, VIL1, VIPR1, VMAC, VPS13A, VPS13B, VPS13C, VPS18, VPS35L, VPS39, VPS41, VPS50, VPS54, VRK3, VSIG10, VSIG10L, VSIR, VTCN1, VWA5A, VWA7, WASF2, WASHC2A, WASHC2C, WBP1, WBP1L, WDFY3, WDR11, WDR19, WDR31, WDR48, WDR6, WDR72, WDR81, WDSUB1, WIPI1, WIPI2, WLS, WNK2, WNT10A, WNT11, WNT4, WNT6, WTIP, WWC3, XG, XYLT1, YIPF1, YPEL1, YPEL2, YPEL3, YPEL5, YTHDF3, ZBED1, ZBED8L, ZBTB1, ZBTB10, ZBTB22, ZBTB26, ZBTB33, ZBTB38, ZBTB4, ZBTB42, ZBTB44, ZC3H12B, ZC3H12C, ZC3H7B, ZDBF2, ZDHHC2, ZDHHC7, ZDHHC9, ZER1, ZFHX3, ZFP3, ZFP36L1, ZFP36L2, ZFP62, ZFP90, ZFTA, ZFYVE1, ZFYVE26, ZHX2, ZKSCAN1, ZKSCAN5, ZKSCAN7, ZMIZ1, ZMYM2, ZMYM3, ZMYM4, ZNF10, ZNF112, ZNF12, ZNF134, ZNF136, ZNF140, ZNF160, ZNF17, ZNF185, ZNF189, ZNF197, ZNF211, ZNF219, ZNF223, ZNF226, ZNF227, ZNF229, ZNF230, ZNF248, ZNF260, ZNF266, ZNF268, ZNF274, ZNF28, ZNF282, ZNF285, ZNF318, ZNF319, ZNF322, ZNF329, ZNF33A, ZNF33B, ZNF345, ZNF346, ZNF347, ZNF350, ZNF362, ZNF383, ZNF404, ZNF417, ZNF425, ZNF426, ZNF436, ZNF444, ZNF446, ZNF45, ZNF462, ZNF468, ZNF470, ZNF471, ZNF486, ZNF493, ZNF496, ZNF497, ZNF501, ZNF503, ZNF512, ZNF514, ZNF516, ZNF527, ZNF528, ZNF549, ZNF552, ZNF558, ZNF561, ZNF577, ZNF583, ZNF586, ZNF592, ZNF599, ZNF605, ZNF606, ZNF607, ZNF608, ZNF610, ZNF613, ZNF616, ZNF618, ZNF622, ZNF629, ZNF646, ZNF658, ZNF687, ZNF689, ZNF701, ZNF704, ZNF708, ZNF71, ZNF710, ZNF711, ZNF737, ZNF74, ZNF740, ZNF761, ZNF765, ZNF766, ZNF772, ZNF774, ZNF775, ZNF776, ZNF780A, ZNF780B, ZNF808, ZNF81, ZNF821, ZNF827, ZNF83, ZNF836, ZNF84, ZNF841, ZNF852, ZNF862, ZNF880, ZNFX1, ZNRF2, ZNRF3, ZSCAN18, ZSCAN25, ZSCAN30, ZSCAN31, ZSWIM3, ZSWIM8, ZSWIM9, ZXDA, ZZEF1
